Gene lists read by software from the paper's tables and supplementary files (Rummagene). Names were converted to human gene symbols, whatever the organism studied; row order is not kept.

Genes (22): ACO1 EIF4B ELAVL1 ELAVL2 FUS HNRNPA1 KHDRBS3 KHSRP MBNL1 NONO PABPC1 RBFOX1 RBM4 RBMX RBMY1A1 SNRPA SRSF1 SRSF10 SRSF9 YBX1 YTHDC1 ZRANB2
Column: oncotarget-08-114966-s007.xlsx-Protein-Unnamed_2
Caption: into RBPDB respectively, of these, 14 proteins were shared by all differentially expressed lncRNAs (**Supplementary Table 7**)

Paper: PMC5777746
